Paper: PMC12550047
Gene lists read by software from the paper's tables and supplementary files (Rummagene). Names were converted to human gene symbols, whatever the organism studied; row order is not kept.

Column: 44319_2025_569_MOESM41_ESM.xlsx-Dataset_EV39-Annotation
Genes (5): UNCX VSX2 HNF4A PROP1 TFAP2A
